Paper: PMC6312402 (part 4 of 14)
Source: Rummagene, which extracts columns of genes from supplementary tables. Genes are given as human symbols even where the study used another organism, and not in the table's order.

Column: elife-41460-supp2.xlsx-DTKP_1-Symbol; elife-41460-supp2.xlsx-DTKP_2-Symbol
Caption: in most cases more than 90% of bEXOmiRs were recovered upon EV fraction sequencing (**Supplementary file 2**)  Data from all sublibrary screens with bEXOmiR recovery rates
Genes (2342): DHPS, HLCS, PTH, PLPP2, SLC25A13, LDHAL6A, MAP4K5, SCN4B, NME4, SLC6A2, G6PC2, DOLPP1, CUTA, CYSLTR1, MGST1, RAB11B, KIF1A, CXCL10, PCSK2, HSD11B2, GPX8, GRIA2, MS4A1, ADAMTS5, INPP4B, ACP1, SPEG, MMP20, MAPK6, S100A11, UAP1, MMP19, TPMT, F10, NGB, SLK, SSH3, ATR, PHKG1, DGKZ, PPP2CA, ITK, CAMKK2, LATS1, MAP2K2, SLC16A5, CIB3, CAMK1G, YES1, PPFIA3, DUSP11, GLDC, PEAK1, SIK1, PDE7B, GRM2, PRKAA1, ROS1, IRAK2, AK7, TUBB2B, DUSP6, NID1, PDGFRA, PAM, DUSP22, PPP1CB, FOLR3, SDCBP, ZMYND8, MYO1D, MAST3, RARRES1, THAP12, SEC14L2, LPA, KAT2A, ISG20, INPP5F, SLC25A15, MAPK12, PADI1, PLAU, LDHC, MYO3B, MAP3K13, DGUOK, CKMT1B, MMAB, LHCGR, PTK6, TFPI, NPC1L1, STK26, GLYAT, PRSS1, STYXL1, DUSP16, SLC7A2, SELE, VDAC2, CSNK1D, PLPP1, ARAF, HNF4G, UGP2, TK1, MYH7, UBA1, GOT1, PRX, PTH1R, CDKL5, NDUFB7, ADRB3, DRD5, GSTK1, HSPG2, SLC7A4, CHRM3, P4HB, CDK5R2, PPP1R1A, GCH1, GET3, PTP4A3, ANXA5, SLC7A1, MAP3K8, AKR1A1, RABGGTA, CDK20, NRBP2, RPL10L, EPHA2, MYO3A, STK4, SPIRE2, ACP4, ACY3, MTHFD2, CFD, PSMA2, HCRT, MAP4K2, LTF, PIM1, CNKSR1, IFNAR2, PRNP, GPD1, SLC12A3, STK39, MTMR8, SPTLC1, ATOX1, CRB2, RDH8, ALDH18A1, ADCK2, PTS, UCK2, AKAP5, HS3ST1, DUSP23, CDC42BPA, CALY, PKN1, GABRG2, HTR6, SLC18A2, MTMR7, CP, TYRO3, NDUFA6, PTPN20, SCN1B, PAEP, AKAP3, PRKD1, SRPK2, PDIK1L, GNMT, VTA1, RAB8B, RDX, GLUD1, ACP6, TESK2, RNASE3, IL11RA, PKN3, PRKCH, SGPP1, PYGL, NDUFB5, PTK2, VDAC1, CACNG1, PPP1R3B, CD86, TNNI3, KHK, CD80, TUBA8, PPT1, AKAP10, ACHE, DARS1, RPIA, GLRA2, GP9, RIPK1, AMN, DBH, GLT6D1, ADSS1, PTGR2, NAGA, NGF, GSTM4, COMTD1, CDO1, LMTK2, PRKDC, CHUK, NADSYN1, NR1I2, HCN2, TRPV3, PPP1R2, HSPB8, RPS6KA4, AMHR2, RDH5, MMACHC, UQCR10, PPP2R1A, MADD, SUOX, MARCKS, SLC5A6, DHRS11, CSF2RA, PDE6H, DECR1, INSRR, SNRK, SCMH1, LHPP, PLK2, PTK7, PTPRR, RAB27A, IGF1R, SLC1A4, PRSS3, KAT5, ANKK1, CALM1, CTSH, FGF4, GAA, GRK3, VRK3, CAMK4, NUAK1, UGCG, PHOSPHO1, UROD, TRPA1, PCK1, GSTA3, ME2, BRD2, KIF5B, SLC25A29, IP6K2, AKAP11, OAT, SHMT2, AKAP13, COX7A1, PDE7A, NEK1, P3H1, DGKG, ALPG, PFN1, MAP2K6, PTGFR, MAN2A1, SCN11A, TGFBR1, GCA, DBI, CLK4, MINK1, S100A1, NRGN, M6PR, KRTAP5-3, FST, SLC32A1, EPHB1, DPH5, EFNB2, GM2A, LTC4S, STAM, ELP1, ACADS, FLT1, ATP5F1B, CHRNA1, TRPM7, SCNN1D, LCK, P4HA2, NMT1, PPP3CB, TNK1, MAPK9, TBXA2R, PCSK1, RIOK1, MMP1, NDUFS1, ALAS1, SYT2, PPM1M, HAGH, LIPJ, ALDH1B1, BHMT2, KYAT1, EPHB2, CTDSPL, SCN9A, MMP10, SI, CD1A, FADS1, FGG, CASP7, GRIN1, KDM5D, C4B, DMPK, PPP1R10, DAPK1, SLC6A9, SSTR2, SYT7, PPP2R3A, PTGIR, CACNA1D, CHRNB2, SMPD4, NPY2R, CD33, PADI2, RPL23, PRKG2, IKBKB, SRC, CA11, CD46, STK24, C8G, CDKN2B, NMNAT1, TBC1D10C, MCFD2, SIGLEC1, TBC1D10A, ACSL4, PRKAG1, NEU1, PARS2, MAP3K19, EPX, TLR7, CTRB1, CPA1, TSPO, PRKCA, SGK3, CDKL2, OXSR1, PIP, VAMP1, NEK3, GLUL, CARTPT, SCNN1B, ATP5F1C, PPP1CA, TOP1MT, CKS1B, GYG1, MAP4K1, CHRNA3, RIPK3, FN3KRP, PPP1R3F, SIRT3, PTP4A1, CDC42BPG, FADS2, CELA2A, RPL23A, PTPRF, TPI1, TRAF3IP3, DUSP3, PI4K2A, ITPKC, RXRG, TBCK, CHEK1, BRAF, CDK4, CDC25B, GLTP, MMP21, P3H2, SLC13A2, CNR1, YARS2, IDH3G, FOLR2, TYK2, SLC1A5, DHCR7, DUSP21, MAGI3, SDHA, ALDH5A1, HRH3, PIK3CD, SLC25A6, SLC22A4, CSNK1E, PDP1, DPP6, CHKA, GIT1, F2R, MST1R, FARSA, RPL11, IKBKG, PPP1R3C, BLK, CSNK1A1L, APCS, CTSK, SUCLA2, BRD4, CA1, PAK4, MTOR, AVPR1A, PLOD2, KCNA4, MASTL, POR, MAPK4, ODC1, RPL15, BMX, GSK3A, PLOD3, GRK2, NME6, CHRM4, EPHA7, C1R, GABBR2, MAGI2, NDUFB4, PPBP, PDCD6IP, SH3KBP1, LMAN1, SGPL1, IGSF10, MAPK14, MTMR1, DUSP12, DNASE1, STK17B, REG1A, MATK, STMN4, NDUFA12, PPCDC, KCNC4, GHRHR, PRKX, CPE, NDUFA7, HCK, SNAP23, CTNS, ALDH3A1, ACACA, MMP26, PPM1B, DAPP1, HNRNPA2B1, PLK1, NTRK2, SLC6A8, NDUFS2, VARS1, RBP3, MAPKAPK2, GRIN3B, CDKN3, SKP2, TPD52L3, ACP5, DICER1, PTPRO, PPP1R7, APOE, ARPC4, PLOD1, ANXA2, ACE2, PPFIA2, ATP6V1B2, MOK, CACNA2D2, CASR, PI4KA, PDE8A, G6PC3, CDC25A, TREM1, IRGC, CEACAM1, INPP5K, PRLR, PFAS, SHMT1, TRRAP, C3, OPLAH, PIGA, CDK2, PPIA, GFUS, XYLB, SLC6A4, PLEKHA1, TMLHE, AK3, TP53RK, S100P, MELK, NPR2, TRPM6, KCNK3, CDK13, GCSH, PMVK, TPK1, GPX7, MTMR9, BMPR1B, OAS1, PTPRH, AKAP6, GMDS, AGTR1, SERPINA5, SOAT1, PPP3CC, RPS6KB1, RSKR, GSTA5, JAKMIP1, ASS1, ARPC5, SERPINB3, EXPH5, MAP3K4, PRKCB, MAP3K2, AZGP1, OPRD1, SAA1, CDC7, PRDX6, LGALS7, ETNK2, KCNMB3, GAK, PDE3B, NPSR1, FPGS, GDI1, TSSK4, LIPF, MAPK10, COX7C, TPH1, NDUFC2, CYTH3, LAT, PDK3, ALDH3B1, MET, EPHX2, KIT, IDH3B, GK, ARPC3, NEK7, FASTK, STK25, ARHGAP26, SLC12A2, ARF6, SLC16A7, GALE, CERKL, DUSP7, ECE1, SGK1, METAP2, PRKCI, ACSL3, GRK4, PTPDC1, BAIAP2L1, TLR2, PINK1, PIP4K2C, MAPK7, TNK2, WNK2, SELP, DDAH2, F13A1, SCN2B, CKS2, NUAK2, FNTB, SLC25A2, PUDP, ELOVL4, NEK5, CD3D, PTP4A2, AMY1A, ATM, BMP2K, MAP3K9, CTDSP1, CLK3, GRID1, GLRB, KCNMB4, PNLIP, CHIT1, PTGDR, GUCY2D, ADRA2B, CDKN1B, LCMT2, IGFBP7, FGGY, BMPR1A, POMC, CAMLG, GCAT, SDSL, ACP3, KCNE1, RPS6KA3, PECR, ERBB3, TSSK6, DTYMK, ARPC1B, ACOT13, CLPB, CNR2, ARF4, PNPO, GALK1, GP1BA, MTNR1B, VAMP7, FGFR1, SLC12A7, CLK2, RIOK2, IMPA1, PROC, INPP5D, PIP5K1A, KCNMB2, TRAPPC1, PANX1, VTN, PTPN18, SOD1, SCN1A, GNG2, AK8, FN3K, PARK7, TRIB2, FCER1A, C5, P2RY12, MAP3K11, CALM2, GRID2, TNNC2, RNASEL, TYR, HARS1, MUC2, CXCR1, PKIB, PNCK, INPP5J, BDKRB2, LARS2, FCGR3B, AKT3, CLEC3B, CD55, CD247, CRYBB1, PHKG2, CAVIN3, SLC7A8, CAMKV, KCNK6, KCNQ1, ABCE1, GCGR, ACCS, PANK1, PPP3R1, SLC7A11, LCMT1, WNK4, TRIM33, PTGR1, CDK7, MMAA, ACP2, CROT, PIP4K2A, ACACB, IBTK, PROS1, NTSR2, CDK19, GADL1, NEK4, PHKA2, MARK4, STK33, TSSK2, UGT1A9, RALA, YBX1, MINPP1, AGXT2, CKMT1A, EPHA10, ALPK3, CA4, DCXR, CD3E, TF, SLC22A11, ULK1, PVR, CGA, QPCT, CYB5B, CFTR, GABRA1, CS, PRKRA, PPP5C, NFS1, GABRG3, CYP2C8, SCN5A, EARS2, DOK1, TNFSF13B, SERPINA1, STK35, CSNK1A1, KCNK9, LIAS, CHRNA9, PLA2G2D, GUCA1A, SLC7A9, CA12, RNASE4, TXK, ADRA2C, PHPT1, CEACAM5, PRKAR1B, RIDA, MAP3K1, SCN4A, RET, MYL12A, PPP3CA, NPR1, ILKAP, GSTA4, NDUFA2, ACAT1, CILK1, WEE1, NME5, GABRP, CSNK1G1, CRYZ, PRKAR2A, L3MBTL1, MAST1, GPX6, NPR3, AKT1, KCNJ6, SLC1A2, SERPIND1, TRAPPC5, CAVIN4, DDR2, TRAPPC3, NNMT, SQLE, AKAP9, PKN2, NEK8, CYTH2, HSD17B6, SPRYD3, PANK4, SLC19A2, SLC19A3, PHYH, CTLA4, COQ8B, PRKAR1A, RAB35, CALM3, CD1D, CIT, MAPKBP1, COX6A2, HDC, NSDHL, GRK5, CTSF, NT5C, EEF2K, DUSP18, FFAR1, CYP3A5, UBC, CDH5, RPL3, GFER, B2M, DDX39B, CDK5, PRKD2, PFKFB2, HIBCH, DAPK2, PPP1R15B, CCL8, PROZ, IYD, EEF2, CEL, ALDH1L1, DARS2, MMP25, PPP1R1C, FGR, TACR1, SERPINB6, BLVRA, PIK3C3, CAMK2D, NDUFA9, KSR1, ATP6V0A1, CA6, NRBP1, CDKL4, HAO1, OGFOD2, MTMR14, ATP5F1A, FCER1G, PDPR, CA5B, ALLC, S100A4, GAD1, SV2A, SCNN1G, QDPR, PPIG, TUBA4A, PDK1, LGSN, OXTR, PTPRS, HADHA, NDUFB6, CDK9, SSH2, CLCNKA, SRMS, ADRA1A, BCHE, MKNK2, HLA-DQB1, TXNDC12, MMP27, PLPBP, CPS1, KDR, SLC2A2, MARK2, GALK2, PTDSS1, SRPK1, NEU2, PTPN1, PPP4R1, GABRB3, NISCH, RPS6KC1, TUBB1, ACVR1B, PRKACG, SBK2, PPP1R3A, SLC1A3, PLK3, GLIPR2, ATP2C1, HMGCS1, SLC13A3, DCD, EPS8L1, STK17A, NDUFS6, ACVR1, MAP3K10, ROCK1, GLS, AHCY, CTDSP2, APRT, APOH, AVPR2, SLC8A1, CMPK1, CPO, MAST2, GAD2, PTPN9, TRAPPC4, MMP28, MMP16, RAMP2, B4GALT1, OXCT2, ACAT2, IFNGR2, PDE1B, HSD17B8, PSTPIP2, MAST4, PDE6G, DHFR2, GSS, GRIA1, PTDSS2, DUSP14, ASGR2, TTN, TAF1, TUBA3C, SLC6A5, QPRT, NARS1, PITPNA, ADORA3, PDE11A, ALDH1A2, SLC16A1, ERN1, SEC14L4, EPHB3, RAB9A, ACVRL1, VRK2, PIK3R5, ESRRG, SUCLG2, ASRGL1, PGAM2, PAK5, CDKN2D, MTTP, NMNAT3, COMP, AFG3L2, REN, GGPS1, SSTR1, GRM4, PPAT, MAPKAP1, MAPK8IP3, CERK, CACNA2D1, IRAK1BP1, CKM, CBS, RYK, PON1, DAPK3, SMOX, GLA, C1QC, ARL5B, NR1H3, SLC29A1, CLPS, SKP1, ADRA1B, SLC25A12, PTGS1, CDK11A, HPD, GPT2, NDUFB10, FLT4, PRP4K, AURKAIP1, ABCG1, TAAR1, PREP, DCLK2, SCN10A, IKBKE, RXRA, PPP1R16B, BAG1, ILK, GZMB, EN2, PPM1A, ERBB2, STK38, IL5, TAOK1, PKM, CYB5R1, CDC42BPB, EIF2AK3, CHD1, PAK2, MAP3K5, SNRPA, CAMK2B, CDC14B, AADACL2, LTK, LDHAL6B, SCYL1, PRKD3, TIE1, ARF1, PTPN13, DDC, ACTA1, FCSK, TSG101, MTMR10, IL2RG, CACNA1C, MMP24, MAP2K3, PTPRZ1, STK11IP, CSK, CPB1, NR1H2, KCNH6, BLVRB, MCCC2, PRKCQ, AADAT, STK10, HTR1D, GRM7, CTSL, ACY1, KCNA1, PICK1, PPP1R13B, HSPA5, DRD3, THNSL1, RFK, PTPN7, TMPRSS15, C4A, PGK2, CES1, CAST, PPP2R2C, CA7, HUNK, SHARPIN, HPRT1, ACE, GABRA6, TTBK1, SSTR5, PRKAG3, FABP6, ABCC8, PIK3C2B, CHRNB4, HTR2B, PPM1F, CLC, SNU13, FES, DRD1, PTPN23, PTPMT1, WHR1, IDH3A, GPX2, PTGIS, LGALS9, GRIN2D, UCK1, FCGR3A, VAMP2, NME3, SFTPA1, ELANE, HMOX2, CLK1, RBP1, NUCKS1, CA13, CAMK2N1, PTPN11, MKNK1, GRIK4, DGKD, F2, PIM3, FGA, SNX3, PPP1R9A, MAN1A1, SLC7A3, NDUFS8, PRDX5, MED1, CDK8, PDE9A, TUB, FYN, GLRA1, DCTD, YKT6, RSL24D1, PARP15, GLP2R, DBF4, NDUFV3, SMS, NDUFV2, PCBD1, PRKCD, MYL6B, PLA2G7, CHRNB3, SLC12A5, RDH13, NME7, TRAPPC6B, AMT, CHRM1, SCN3A, PGLYRP3, NDUFAB1, EPHA4, SERPINC1, DNTT, GLRA3, NMRAL1, MS4A2, MAPK1, KCNQ2, SEC14L3, IFNGR1, SFTPD, UCKL1, CD209, SNAP25, PDP2, CANT1, HLA-DRB1, NR1I3, MMP7, PPFIA4, STK40, HRH1, HPN, ENPEP, SCARB1, PRKAA2, TXNRD1, PRDX2, KCNH2, PDE3A, CSNK1G3, SLC1A1, HAO2, RPL8, PRKCE, PAPOLA, CDA, IL6R, PRG2, SPR, NAGPA, NDUFA11, TRPV1, S100A12, KRT7, CDK6, TWF1, PFKFB1, RENBP, HMGCR, STK32B, ST14, PSPH, CMAS, PFKFB3, GALNT1, RYR1, GLUD2, WARS2, MAP3K6, SLC25A5, GAPDHS, GPRC5A, MTNR1A, MARK3, ENO3, DCLK1, PPP2R5E, MAPKAPK3, ACSL1, STK16, PTPRN, DUSP15, CRAT, PPP2R5B, ACAD8, TAOK3, HADH, DCLK3, ADCK5, CINP, KCNN4, DHRS4L2, PACSIN2, NQO1, GPR18, CRH, ISYNA1, MTAP, GABRA2, BST1, ALDH4A1, FARS2, NAPB, SORD, GABRR1, CYP2C9, GSK3B, CHRNA5, PYCR1, CHRNA6, PHOSPHO2, AKT2, PFKM, DUSP2, OAZ3, MAPK15, PSKH1, LYZ, FER, JAK1, AK1, TRPM8, KCNK2, TESK1, TBK1, INS, SPHK2, TYROBP, HINT1, EGLN1, IL2RB, PPP2R3B, CLPX, ALDH9A1, GCDH, SCLY, HSD17B7, EPN1, EHHADH, GABRR2, MAP3K7, NNT, LARS1, MTMR3, AURKC, BCKDK, DSTYK, GABRD, SLC12A1, MAP2K5, CAPN1, RDH14, EPOR, TUBB, PDGFRB, CKB, OXCT1, ADRA2A, MAP2K7, ABL2, PPIF, CD52, GSTT2, PTPRB, DLAT, SCPEP1, C1QB, MOCOS, NARS2, BRD3, TUFM, GABRA5, MAPK3, PPIB, ACAN, PDE10A, HS3ST3A1, PPP1R12C, SCN2A, TBXAS1, PPP1R14A, WDSUB1, PRKG1, RPL26L1, PRAG1, MLKL, COX5B, DYRK1B, LRRK1, SLC18A1, BMPR2, UPP1, SBK1, FGFR2, GLRX2, INPP5A, PDC, PPIH, KYAT3, PTPN5, TRIB3, KARS1, MTMR6, CHRNG, AK5, DUSP19, ARL3, CYC1, MYLK, FCRL2, TST, CHRNB1, CKMT2, COX7B, PPP2R1B, SPINK6, BRDT, KCNH7, FTL, PPP1R1B, TGFBR2, CA5A, PCYT1A, MB, RPL13A, CDKN2A, PDHA2, PBK, CHRNE, ULK3, AARS1, PSAP, KCND3, PIKFYVE, ACOX1, OPRL1, PFKFB4, PTPN22, CHRM2, AK4, GNGT1, ALDH3A2, COXFA4L2, TEC, VPS4B, STK38L, CA14, PTGER4, ERBB4, S100B, CDK12, TRDMT1, MTMR2, DCPS, GRIA3, STK32A, RPS6KL1, SAR1B, S100A7, VRK1, PDXP, WNK3, ACTR2, MPRIP, VDAC3, EIF2AK1, CHRFAM7A, RAB11A, PAH, NEK10, RPS6KA5, IP6K3, CDK1, GLP1R, EPHA3, GNPDA1, SCNN1A, SLC22A5, OGDH, NEDD8-MDP1, PCYT1B, GABRR3, SLC16A3, FLT3, RLBP1, GSR, CRPPA, PTPRM, NR1H4, SRPK3, PADI4, RTCA, GUK1, ULK4, GNAT1, PTEN, RPS6KA6, MTFMT, DGKA, EPHA6, SYK, NDUFA1, IARS1, PPP4C, PANK3, STYK1, RABGGTB, PI4KB, PLCL1, BHMT, H6PD, STX5, SSB, PNKP, FTCD, CALR, HAL, S100A2, BBOX1, EPHB4, FAAH, EDA, CDK14, PTPN21, NEK11, ENPP3, SLC16A2, GABRB2, MYH14, PPEF2, PSKH2, FLT3LG, TNNC1, GART, TLL2, GSTO2, BRSK2, CCR5, GATM, EPM2A, EPHA8, VKORC1L1, AVPR1B, RPS6KA2, MBL2, CA9, MMP13, RIPK4, PPP1R15A, CDKL3, TBC1D10B, COX8A, PDE4B, UQCRQ, ADH5, MTMR12, MGST2, NT5M, GRIK3, GPX3, SPTLC3, ALPL, KCND2, KCNJ3, HTR2C, CNKSR3, SLC16A6, MAP3K15, ANXA3, CACNB2, SDF2, MAPK13, SCGB1A1, PDXK, CYSLTR2, PDLIM5, TPSAB1, LCT, HTR1F, NTRK1, SLCO2B1, TUBB3, LAMTOR3, SLC25A4, STK3, TRIB1, WARS1, ABCC2, CHRNA2, ART1, STK36, CACNB1, DSTN, PDE8B, MERTK, IDE, ADH4, ENOPH1, MMP11, NEK2, GK2, AANAT, PCCB, LCN2, SIK2, HIF1AN, CDKN1C, PDXDC1, NOXO1, SLC9A1, PCTP, CDK18, DDAH1, ADH1B, HACD2, TPTE, DDR1, AKAP4, RPS6KB2, PIK3R4, CDK15, CCT3, NDUFC1, MYLK2, LTA4H, FSHR, LCN9, AASS, PMP2, GPX1, PSTPIP1, PKIA, PFN2, HIPK3, ACSS2, TARS2, PPM1E, CSNK2A2, FARSB, ACYP2, UHMK1, HTR1A, GCK, COL2A1, PRKCZ, LGALS2, TRAPPC6A, ENPP1, PDE4C, LTA, G6PC1, GK5, NDUFB1, SEPSECS, SPTBN1, PGA3, GPX5, SIGLEC7, JAK3, MOS, CACNA1I, TAS1R2, P2RY2, AURKB, GRK7, PDK4, ERN2, MCOLN3, DUT, GABRA3, MYLK3, NDUFB3, CASK, COQ8A, PPP1R3D, ALAS2, MAP3K3, GRIN3A, OTC, LIMK2, SBF2, KSR2, HLA-A, KALRN, ETNK1, CHIA, MMUT, ROCK2, LIPT1, CAMK1, TCN1, MUSK, OPRM1, GABBR1, FXYD2, IRAK1, TTK, IRAK3, VWF, TWF2, SLC36A1, NMT2, PPFIA1, MAP4K3, NDUFB9, MAPK8, DLD, RAMP3, STRADA, STRADB, GNLY, DYRK3, EPHB6, ALPI, KCNMA1, EIF2AK4, IRAK4, GBA1, CDKN2C, ADORA1, NME1, SLC25A22, OBSCN, ADRB1, AAK1, GLYATL2, KCNJ5, ASPA, CFB, CDK5R1, ABAT, MTM1, ZC3HC1, SIGMAR1, FGFR3, EXTL2, CAPNS1, HBG1, CHKB, POMK, CYP4A11, PTPRG, PPME1, NDUFS3, BRSK1, RIPK2, ROR2, PLAUR, ACVR1C, STK32C, NEK9, TNIK, ETFDH, SPTLC2, PTPRE, HTR7, GAPDH, KRTAP5-2, RAB7A, NEK6, NME2, FOLH1, LCTL, PAPSS1, FRK, SCTR, ALK, PTPN12, PFKP, PTPRC, GLS2, AKAP12, PLEKHA4, GNRHR, NSF, MAT1A, SLC25A20, TNNI3K, MAP2K4, HASPIN, RAN, CDK17, PHGDH, PRKACB, ADRB2, PRKAB2, AKAP7, MGAM, SLC13A1, CDK10, ITPKA, CAMK2A, KCNN2, TPSB2, ABCC9, NR3C2, PIP5K1C, CLPP, CPD, YARS1, CTDNEP1, RPS6KA1, PTGER2, CUBN, ZAP70, LIPA, PIK3CA, MGST3, KCNJ8, PIK3C2G, NT5C2, HTR3A, MTMR11, S100A13, ESD, AARS2, MAP2K1, PIM2, ZFY, SYN1, ATP6V1A, AXL, EGLN2, SLC16A4, ADH1C, PRSS8, CACNB4, GUCY2C, CHRNA4, DGKB, CDK16, AKAP14, AKAP1, PACSIN1, ALPK1, HPX, GIT2, ARSA, WNK1, DGKI, CAMKK1, F9, SLC22A6, ABL1, XPO5, F5, BEGAIN, PPARD, LRP1, SLC1A7, F3, BUB1B, GABRE, NDUFV1, TPTE2, ENPP2, PTPN4, ERO1B, TAT, ARL1, PDHB, MAT2A, LALBA, PPP1R14C, SLC6A3, HGS, S100G, HLA-DQA2, SULT1A1, RAB27B, NDUFA10, AKAP8, HSD17B10, NADK, TK2, PURA, SPHK1, TNFSF11, INPP5B, CSAD, CDKL1, PYCR2, LY96, MYLK4, PIK3R3, INPP1, UQCRB, HTR2A, PRPS1L1, GRK1, FPR1, GABRQ, TTBK2, HSD17B11, PTPA, PPP2R2D, GLYATL1, CDKN1A, OPRK1, CHRND, PIPOX, MTR, NLK, PLA2G2E, GABRB1, DHODH, RETSAT, GALM, TLK2, CCKAR, TAF1L, NUDT9, SCYL2, NPPB, THRA, INPP5E, SOAT2, C1S, KCNJ1, ATP6V1C1, SIRPA, HTR1E, TAB2, PPP2R2B, GUSB, AMY2B, MMP17, UGT3A1, BGLAP, NDST1, PPP1R12B, CSF2RB, LRAT, SYTL4, CSNK2B, SCYL3, LMTK1, TSKS, PIP5KL1, IARS2, OGFOD1, RORA, SIRPD, PTGER1, MGAT1, DGKE, DCK, KCNQ3, CPT2, DUSP10, SDS, NRIP1, MAP1A, PRKCG, SLC22A8, JAK2, ITPK1, SLC12A6, LIMK1, MSRA, NDUFA8, ALPK2, GSTA2, CACNA1A, HLA-B, PIK3CG, EIF2AK2, PTPRK, RXRB, SULT1B1, GABRA4, MMP3, PASK, AMY2A, DGKQ, DUSP8, PDK2, HTR4, DYRK4, CAT, TLR8, CD3G, CACNA1B, CDC42SE2, CDC25C, KCNJ12, LSS, LRRK2, SST, MC2R, ROR1, PGGT1B, KCNJ11, F11, F7, B4GALT4, KIF3B, GMPR, BCR, GUCY2F, KLK6, PKMYT1, TEX14, PIK3R2, MTRR, CACNB3, FBP1, SLC1A6, CANX, PKIG, ITGAL, KRT12, FAH, EEA1, ACVR2A, SLC23A1, SMG1, NAGLU, STK31, DLG4, FBP2, CDK11B, DGKH, PTPRN2, BPHL, RPL19, HK2, PKLR, RPL37, P3H3, CLCN2, ARPC2, PAK1, PLA2G1B, BUB1, PVALB, KCNN3, TLK1, PAICS, CRP, CHRNA7, FGFR4, PFKL, ADORA2B, PPP1R12A, ADK, SPHKAP, ADAM33, CACNA1S, SLC12A4, MMP8, PAK3, PTPRJ, CSNK1G2, PIK3CB, AKR1B10, TSSK3, DYRK2, CHEK2, ATP4A, PDHA1, PHKA1, GKAP1, PADI3, GSTO1, AGO2, PRKAG2, ELSPBP1, PTPN14, IL3RA, CYB5A, LAP3, SLC6A14, OXT, KCNMB1, PRKAB1, CYP2D6, RBKS, LATS2, RDH12, B4GALT2, CBR1, PAK6, NCAN, PSAT1, SLC25A10, NDUFA5, PPP2R5C, HEXB, CAMK2G, ITGA2B, ACVR2B, PPM1D, PPP1CC, PPP6C, CHRNA10, ATP2A1, DPEP1, PISD, EPHA1, GRIN2C, HRH4, TUBA1B, SUCNR1, PPP1R11, RIOK3, LYN, MR1, DNPEP, TAP1, ALOX5, GLRX, SMPD1, PYCR3, DROSHA, EPHA5, RAMP1, PIK3C2A, TRIM28, HIPK1, PNMT, METAP1, MAPK8IP2, UGDH, PTPRD, ATP8A1, CFL1, PANK2, SYNC, LSM6, CTDP1, RARG, GNB1, CHM, PTPN6, HIPK2, NRK, EPRS1, AK2, HNMT, EGFR, AGTR2, TSSK1B, PIK3AP1, HBB, GOT2, SORCS3, MCCC1, SLC25A18, KYNU, MAOB, PACSIN3, TARS1, SMPD3, BACE1, CELA1, PHKB, VKORC1, PPP2CB, CTH, GRIK2, SLC6A7, DYRK1A, CTSV, NDUFS4, P4HTM, CTSG, SGK2, AURKA, INSR, PI4K2B, NCOA5, MAPK11, PPP2R2A, ITPKB, COX5A, HACD1, GNE, TFF2, HPGDS, FECH, CTSS, ADORA2A, MAP3K12, LMTK3, CA10, INPPL1, NQO2, PIP5K1B, PRKAR2B, PDPK1, PDF, SACM1L, SERPINB2, CAMP, PRKACA, KIDINS220, ADCK1, HMGCL, RNGTT, PPM1L, PLK4, SLC6A1, PTGER3, TEK, TAOK2, MTMR4, PIK3R1, TGM2, GRIK5, BTK, MAK, FGB, MASP2, DRD4, FTH1, IL4I1, HK1, MARK1, PGK1, PPP1R8, FDX1, CYGB, PYGM, TH, PTPN2, PPTC7, NTRK3, SLC3A1, CSNK2A1, NAGS, SRR, UQCRC1, FDXR, B4GALT3, MAPKAPK5, SUCLG1, DPP4, TRIM24, HIBADH, MVK, PPEF1, HRH2, CDK3, CMA1, CAMK1D, TRIO, P4HA1, CD4, PTPN3, CA2, SBF1, NDUFS5, FNTA, DAO, TNS2, MAN1B1, LPL, MAPK8IP1, OAZ2, KCNK1, TRAPPC2, NAGK, DRD2, SHPK, ACADSB, ITPA, RAF1, HIPK4, CIB2, HK3, PTK2B, RNASE2, GABRG1, KLK1, CHMP4C, ME3, ULK2, PIP4K2B, PNLIPRP2, IP6K1, CA8, PGD, AKAP8L, ITGA4, BPI, AGXT, STK11, PRODH, GGCX, CDC14A, GRM8, BCAT2, KCNN1, ATP1A1, RAB5A, PLIN3, ADRA1D, SULT2A1, PTPRA, PPIC, PPM1G, AKR1B1, PLPP3, HTR1B, PNP, MAP4K4, C1QA, PKDCC, TAB1, PPA1, BDH1, NFE2L1, PCMT1, SLC16A8, EGLN3, GRK6, PXK, SIK3, PPP1R9B, MME, PPP1R14D, PPP2R5A, KRT8, CYP2C18, DHRS4, CSF1R, RCVRN, CA3, CHRM5
